Source: Rummagene, which extracts columns of genes from supplementary tables. Genes are given as human symbols even where the study used another organism, and not in the table's order.

Genes (35): AEBP1, ASRGL1, ASS1, BCAM, BCAT1, CA1, CAPS, COL12A1, COL5A2, EPPK1, FN1, GPD2, HBA1, HBB, HBD, IL4I1, ITGAM, LAMB1, LRPPRC, MCM4, MUC1, MUC5B, PDLIM3, PLOD1, PPA1, PPL, PRPF8, PTGIS, SLC4A1, TG, TNC, TNXB, TPD52, TPPP3, VWF
Column: WO-29-55857.nxml-Table_2-Protein_name

Genes (14): ASS1, BCAM, BCAT1, CA1, CAPS, CRABP2, GFPT1, HBB, HYOU1, MCM4, MUC5B, MZB1, PPA1, TNXB
Column: WO-29-55857-s001.pdf-1-Unnamed_0

Paper: PMC12051873
